Paper: PMC8715184
Gene lists read by software from the paper's tables and supplementary files (Rummagene). Names were converted to human gene symbols, whatever the organism studied; row order is not kept.

Column: main.nxml--Nearest_gene
Caption: EUR analysis and one locus reached near genome-wide significance in the AFR sample set (**Table 4**)  Top hits identified in GWAS of PheML-imputed affected and control individualsCYRIAZMAT4AKAP7DCNRYR2TOXKYAT1C9orf92BRMS1LMPGC5orf17
Genes (9): AKAP7, BRMS1L, CYRIA, DCN, KYAT1, MPG, RYR2, TOX, ZMAT4

Column: mmc2.xls-PheML_top_hits_final_expanded-Unnamed_9
Caption: in any significantly associated variants with our PheML prediction set (see Figures S2–S4 and **Table S3**)  Table S3. PheML top hits
Genes (79): AGBL1, AKAP7, ARHGEF12, ATRNL1, AXDND1, BMP7, BRMS1L, CDK6, CEACAM20, CFAP70, CNTNAP2, CREB1, CTNNA2, CYRIA, DCN, DENND3, DHRS3, ECD, ESF1, FAF2, FAM149B1, FGF12, FOCAD, FRMD6, FUCA1, GALNTL6, GHITM, GJB5, HNF1A, IGHMBP2, INTS15, JADE2, KCNJ8, KIF16B, KPNA6, KYAT1, LARGE1, LIPC, MAP2, MAPT, MATN1, MNS1, MPG, MS4A3, MSR1, NAALADL2, NDE1, NLK, NPAS3, NTN1, NUDT13, OTOL1, P4HA1, PABPC4L, PCDH15, PLCB1, PLEKHA5, POU2AF1, PRDM9, PSAT1, RBMS3, ROR2, RYR2, SEC24C, SEL1L2, SLX4IP, SP4, SPRY2, STAT4, STC2, SYT16, TCF12, TMEM39B, TOX, TOX2, TSPAN8, TXLNA, URI1, ZMAT4

Column: mmc3.xlsx-regions_reportedinliterature-Unnamed_3
Caption: checked for replication within these genes but failed to demonstrate any significant findings (see **Table S4**)  Table S4. Replication of top PheML hits in other studies
Genes (6): AP4E1, CYP17A1, DRD2, GNPTAB, GNPTG, NAGPA
